Paper: PMC6834773
Source: Rummagene, which extracts columns of genes from supplementary tables. Genes are given as human symbols even where the study used another organism, and not in the table's order.

Column: Table_1.xlsx-Supp_Information_-_Table_1-Reporter
Caption: types. Genomic coordinates of reporters that were used for feature extraction are provided in **Supplementary Table 1**  Click here for additional data file
Genes (14): LDLR, PKLR, HBG1, TERT, IRF6, GP1BB, SORT1, F9, ALDOB, HNF4A, HBB, MSMB, ZFAND3, IRF4
